Paper: PMC6781469
Source: Rummagene, which extracts columns of genes from supplementary tables. Genes are given as human symbols even where the study used another organism, and not in the table's order.

Column: IENZ_34_1671837.nxml--Kinase
Caption: compound 5a for 34 different kinases at a single-dose of 10 µM in duplicate (**Table 2**)  Enzymatic inhibition exerted by 5a (10 μM) against 34 selected protein kinasesABL1AKT1ALKAurora ABRAFBRAF (V599E)BTKc-Kitc-METc-SrcCDK1/cyclin BCDK2/cyclin EEGFRERK1FGFR3FLT1/VEGFR1FLT3FLT3 (ITD)FMSGSK3bIGF1RJAK3JNK3KDR/VEGFR2LCKLYNMEK1MTOR/FRAP1P38a/MAPK14PKAPLK1RAF1RIPK3RON/MST1R
Genes (19): MAPK10, LYN, PLK1, EGFR, JAK3, FLT3, ABL1, ALK, RIPK3, FGFR3, MAPK3, AKT1, MAP2K1, RAF1, CSF1R, IGF1R, BTK, LCK, BRAF
